Paper: PMC9529892 (part 2 of 4)
Gene lists read by software from the paper's tables and supplementary files (Rummagene). Names were converted to human gene symbols, whatever the organism studied; row order is not kept.

Column: 41598_2022_20927_MOESM10_ESM.xlsx-Table_S1-TF_regulons_including-Unnamed_28
Caption: GATA3, and PPARG19. TF regulons, including TFs and all targets, are shown in Table **S2**  Supplementary Table S2
Genes (65): RHOA, ANKRD24, CELF6, PRDX1, SNRPC, CCNE1, PCNA, NT5C, AURKA, TRIP13, NEK2, SIRT5, SQLE, CSE1L, CKS1B, BRI3BP, SLC50A1, ERMAP, FEN1, TUBA1C, EXO1, CCNA2, CALR, DSCC1, TRIM61, DBI, SLC2A9, SLC39A7, TMEM225B, GTF2IRD2, GGCT, AP2S1, PTTG1, KPNA2, PSMB5, GINS1, GSTZ1, MTHFD2, TMEM106C, CCNB1, BIRC5, DEPDC1, TUBA1B, CLYBL, SHCBP1, BBS4, LRRC59, RRM2, CDKN3, PBK, GTF2IRD2B, ZNF394, TPM3, MAD2L1, ZCWPW1, UBE2C, MIS18A, PRKN, CARF, CDK1, CREG1, SKA1, HOXB3, DGLUCY, HDGF

Column: 41598_2022_20927_MOESM10_ESM.xlsx-Table_S1-TF_regulons_including-Unnamed_29
Caption: GATA3, and PPARG19. TF regulons, including TFs and all targets, are shown in Table **S2**  Supplementary Table S2
Genes (40): KNSTRN, GPRASP2, TNNI2, RTKN2, ST3GAL5, SKA3, DEPDC1B, RFC3, IRS1, DBF4, KIF20A, TESC, MOGAT2, MPHOSPH9, RAB2B, NTF4, IFITM10, TEX30, HTR7, PSD3, NCAPG2, MCM8, UNC5B, STAT6, RRM2, ARSD, TDRKH, NUF2, STON2, GTF3A, CRTAC1, TP63, RXRA, BCAS1, HMGB2, ZFAND2A, AVPI1, CDKN1A, GPC1, PYGL

Column: 41598_2022_20927_MOESM10_ESM.xlsx-Table_S1-TF_regulons_including-Unnamed_30
Caption: GATA3, and PPARG19. TF regulons, including TFs and all targets, are shown in Table **S2**  Supplementary Table S2
Genes (87): NUP58, RPL13A, PGLS, SNIP1, DNAJB11, RACK1, APMAP, NGDN, ISY1, RPL36, BTF3, EIF4EBP3, EIF3F, POLR3F, RPL13, RBSN, NOP53, RPL10A, MCM8, GPAM, ANKEF1, PDLIM1, CFAP68, SART3, TSHZ2, EEF2, RPL8, ESF1, IGBP1, RPS14, DALRD3, CRNKL1, CNPY4, TRMT6, DDX23, COIL, TRIM37, ZMPSTE24, COX4I1, STK3, NDUFS3, SEC23B, EIF3K, NANP, RPLP2, CRY1, SEC22B, SLC25A6, FASTKD5, RPS5, FIGNL1, CCDC47, RPL28, CIB1, GTF2E1, TXN2, SNX4, GZF1, RPS2, PET117, RPL29, RPS18, RPL27A, MALL, CHTF8, SMARCE1, RPL7A, RPS8, CDC27, SLC33A1, AATF, TFIP11, CALU, RPS3, HIGD2A, RPL12, NOA1, RPL35, RPS13, RPS15, COPB2, TNPO3, SNRPB2, PLCD3, CHCHD10, RPL3, RPL18A

Column: 41598_2022_20927_MOESM10_ESM.xlsx-Table_S1-TF_regulons_including-Unnamed_31
Caption: GATA3, and PPARG19. TF regulons, including TFs and all targets, are shown in Table **S2**  Supplementary Table S2
Genes (35): MECOM, SPATA7, TMPRSS4, LANCL3, RNF157, SERPINB8, CCR1, SYNE3, TRIM35, SLCO4A1, EXD2, KLHL6, PREX1, KCNN1, SLITRK6, SH2D4A, HES1, CAST, CTNNBL1, PPFIBP2, CCDC167, MFF, PRXL2A, IL6R, FAM110C, MAP2K1, MTHFD2, PSMB11, IL34, NT5DC4, TUBB4A, PKD1L2, NUDT1, MCRIP1, FOXQ1

Column: 41598_2022_20927_MOESM10_ESM.xlsx-Table_S1-TF_regulons_including-Unnamed_32
Caption: GATA3, and PPARG19. TF regulons, including TFs and all targets, are shown in Table **S2**  Supplementary Table S2
Genes (124): GLRX, ATP5MC1, CA12, KRT80, FANCG, EML4, B4GALT2, TONSL, FAM178B, MAF, PPFIA3, NTS, UCK2, GMFG, IGSF11, CNBD2, OVOL2, RASSF6, TJP3, BSPRY, LIN7B, GRTP1, KIF1A, TLX3, LLGL2, ADAM11, URM1, C22orf31, STPG3, FUT8, SPTBN1, OPLAH, MACROD1, STKLD1, ZBTB42, AQP12A, SLC27A4, C1QTNF12, KAZALD1, MYBPC1, ECI1, FEZ1, SPIRE2, MPZL2, NR2C2AP, TEDC2, DYNC2I2, EXOSC5, JAK1, PRKD3, FBL, PAFAH1B3, SIX3, LIMS1, RHOBTB3, HIF1A, MCM7, CENPX, MYCL, NXT1, NELFB, GJD4, CDT1, PLEKHJ1, CMTM4, CFH, LITAF, EPOP, CTSC, KLHL1, PNMT, GTF3C5, TEX29, FMC1, ENTPD6, RABL6, ELL2, NTMT1, ZMYND19, TMEM186, PHLDA1, PACSIN3, CHAF1A, RASEF, SMAGP, MAL, MRPL14, SNAPC1, ABCA10, POMT1, WFDC3, RB1, SCNN1G, PIMREG, SND1, ITGA2, PMPCA, PKM, SLC9A9, PIERCE1, HAUS4, PTGS2, PLAC8L1, ATP11C, TINCR, CABLES1, NOC2L, UNC79, BAAT, HRCT1, RAP1B, ZDHHC12, RCE1, TIMCC, PPP1R1B, CKS1B, B4GALNT3, SLC24A2, KIF9, C12orf56, HACL2, WDR5, SSNA1, PROSER2

Column: 41598_2022_20927_MOESM10_ESM.xlsx-Table_S1-TF_regulons_including-Unnamed_33
Caption: GATA3, and PPARG19. TF regulons, including TFs and all targets, are shown in Table **S2**  Supplementary Table S2
Genes (129): DUOXA1, CENPA, RFC3, TMEM70, LURAP1L, PGM3, GOLT1B, UAP1, HOMEZ, OTUD1, GPX8, PCNA, NUSAP1, CEACAM6, SLC2A9, NADSYN1, PRDX1, TNFRSF19, CENPN, MCUB, RACGAP1, OSTC, OXA1L, KITLG, STOM, ANGPT1, TNNC2, IGSF1, SACK1D, DSG4, DGLUCY, PSMA2, TIMM9, CCNB2, CLIC2, NPY5R, MTHFD2, STAT6, ARHGAP29, OIP5, S100A10, AP1G2, DEPDC1, PCDH18, PARPBP, CCNA2, SLAMF9, PTGFR, CALM2, LDB1, RUMY2, SLC2A13, NES, PDIA6, DSCC1, NDC80, CEP55, LOX, TTK, RAP2A, RAD51AP1, CALU, ECT2, PI15, XPOT, HMGB2, MCC, APOB, COL5A2, KIAA1191, KRT23, MAGEA10, CTHRC1, UBE2V2, MAML3, PTTG1, MVB12B, NUF2, CLIC4, AKR1B1, SSH3, CDKN2C, BCL2L14, HOXA3, ELOC, AURKA, CDK1, F5, CALD1, MOSPD1, PDE1A, LNX1, LILRA6, SKA1, GGH, RDH12, DEGS1, CLEC12A, SLC15A5, CCSAP, DELE1, PACRG, CPA3, SHCBP1, LMNB1, HAS2, FCN3, CALHM5, NADK2, GNB4, RFC4, TEX30, FAP, CD36, PARP3, PPBP, HOXB4, NCAPG, C10orf67, SLC16A1, TNFAIP6, DPM1, VAMP7, PET100, GUCY1B1, TNFSF18, LY96, HSPA13, BIRC5

Column: 41598_2022_20927_MOESM10_ESM.xlsx-Table_S1-TF_regulons_including-Unnamed_34
Caption: GATA3, and PPARG19. TF regulons, including TFs and all targets, are shown in Table **S2**  Supplementary Table S2
Genes (139): TREM1, NUF2, NUCB2, CCNE2, CXCL11, NUSAP1, CENPN, HOMEZ, DPEP2, BRIP1, NEK2, HOXB3, DYNLT2B, OXGR1, S100A9, RFC4, ECT2, GCLM, DLGAP5, CXCL8, MS4A7, PGM3, INSIG1, ZNHIT6, SLCO4C1, NADK2, HOXB2, BIRC5, TXNDC16, HOXD1, ATL2, MYH15, TTC9, ADAM2, PTTG1, RHOV, CAMK2D, HMGB2, PRAME, TMEM65, PIWIL3, ADAM17, SLC39A8, NANOS1, PI3, NCAPG, NAA20, ARHGEF26, STON2, HOXA13, LIPG, PADI1, PLCD3, CXCL1, SMCO4, DEPDC1, PRC1, ZWINT, HOXA1, DHCR24, CPA4, NDC80, EIF2B3, SLC11A2, CDC6, CENPA, SCEL, SKA1, EREG, RELL1, MCL1, DHRS9, LMNB1, FEN1, S100A8, SKAP2, CXCL10, GFPT1, MYO18B, DDIAS, HOXB4, MCUB, KCNJ2, UAP1, SLC37A2, ABCA12, CRY1, CALR, SPRR1A, CLSPN, S100A7, MTHFD2, KIAA1191, PIP, HOXA3, CRABP2, SHCBP1, FMR1, A2ML1, ENY2, PRSS1, CEACAM6, PCNA, RHCG, SLC6A14, CCDC117, CEACAM7, TMEM52B, CEP55, KIF2C, SNX10, C2CD4A, HMOX1, RTKN2, TSHZ2, TEX30, RASGEF1B, DSCC1, GCNT3, CCNA2, STK3, IL36G, WDR76, LGMN, FAM111B, RAD51AP1, KIF15, NEURL3, CXCL5, ZBED2, KIF14, PDZK1IP1, COXFA4L3, AURKA, CDC7, CLEC2A, ANP32E, TTK, DEK

Column: 41598_2022_20927_MOESM10_ESM.xlsx-Table_S1-TF_regulons_including-Unnamed_35
Caption: GATA3, and PPARG19. TF regulons, including TFs and all targets, are shown in Table **S2**  Supplementary Table S2
Genes (48): IGFBP5, MOGAT2, SH3TC1, ESR1, PRSS23, BRINP1, PCSK1N, EVX1, NUDT4, HOXA13, SRD5A2, DDO, SLC46A2, SYCE1L, BTBD3, ANXA10, STPG4, PDE7A, IRX2, ARID5B, FBLIM1, GPD1L, DBNDD2, SIX2, BCL2, TSPAN5, SACK1G, PDE3B, TPST1, LGALS4, DKK1, LHFPL2, HOXA11, ATP2B1, RTN4, MAGED4B, MEIS3, PPP3CA, HOXA1, ARHGDIB, MFSD6L, GJB4, PRR15, LRAT, ONECUT2, AKAP19, FAM114A1, ARFGAP3

Column: 41598_2022_20927_MOESM10_ESM.xlsx-Table_S1-TF_regulons_including-Unnamed_36
Caption: GATA3, and PPARG19. TF regulons, including TFs and all targets, are shown in Table **S2**  Supplementary Table S2
Genes (31): IL1A, VEGFC, ZNF740, DNAJC15, PRDX5, PPP1R12B, SPINK1, RAET1G, SCML1, HOXA9, RAB38, GJC1, FANCC, MYO3B, FABP6, HAS2, C12orf56, RTP4, SLC25A40, SST, NEMP2, SPIN4, NCALD, KRT19, WFDC3, ARMH4, HOXB13, HOXA11, SIX3, HOXA10, HOXA7

Column: 41598_2022_20927_MOESM10_ESM.xlsx-Table_S1-TF_regulons_including-Unnamed_37
Caption: GATA3, and PPARG19. TF regulons, including TFs and all targets, are shown in Table **S2**  Supplementary Table S2
Genes (36): STRIP2, BTBD10, CFAP68, AGMO, SKA1, CPA5, CHAF1B, HOXB13, ANXA10, DONSON, ESPL1, RNF157, PRR11, ASPNAT, SHOX2, TSPYL1, AIG1, STN1, PRXL2A, HTR7, RACK1, E2F2, SALL4, HSD17B2, NSUN6, SLC20A2, FABP7, MOGAT2, RBL1, PRAC2, EIF4B, HOXA9, SLC46A1, FABP5, NSG1, TRIP13

Column: 41598_2022_20927_MOESM10_ESM.xlsx-Table_S1-TF_regulons_including-Unnamed_38
Caption: GATA3, and PPARG19. TF regulons, including TFs and all targets, are shown in Table **S2**  Supplementary Table S2
Genes (55): SKA3, CIP2A, DSCC1, BUB1B, VILL, KIF4A, PAGE2, ADA2, NUF2, CTNNBL1, TMPRSS4, BLM, CEP55, GINS1, TRIP13, HOXB1, GPRC5C, HOXA1, MAGEA6, PRC1, CCNB1, ORAI3, PAPPA2, CDKN3, CCNE1, PARPBP, NUSAP1, IL4R, TMPO, CDCA5, VRK1, PTN, KIF15, HMGB2, KIF2C, NCAPG, HOXB2, SKA1, KRT20, ST6GALNAC2, TOP2A, HOXB3, BUB1, AURKA, CBY1, DDIAS, DLGAP5, NDC80, KIF23, RAD51AP1, UBE2C, NEK2, TP53I3, HOXB8, ARHGAP11A

Column: 41598_2022_20927_MOESM10_ESM.xlsx-Table_S1-TF_regulons_including-Unnamed_39
Caption: GATA3, and PPARG19. TF regulons, including TFs and all targets, are shown in Table **S2**  Supplementary Table S2
Genes (46): TRIM10, CYP2C8, ZNF334, HOXB3, NAMPT, PLCD3, FBXO45, FOXC1, CHI3L1, MYDGF, KCNQ1, HOXA1, DSC1, DHRS12, RSPH3, CALR, OSGIN2, ANXA11, LRRC59, ABCD4, GTF2IRD2B, FAM171B, ARHGEF28, TAF5, GCLM, S100A12, CALU, DAB2IP, PTPRS, MOGAT2, LPA, PRDX4, CSTA, GLA, TUBA1B, PCNA, INSIG1, CCR1, NIPAL3, SLBP, HOXB4, SAMD12, FCRLA, HOXB6, TXNDC5, DDOST

Column: 41598_2022_20927_MOESM10_ESM.xlsx-Table_S1-TF_regulons_including-Unnamed_40
Caption: GATA3, and PPARG19. TF regulons, including TFs and all targets, are shown in Table **S2**  Supplementary Table S2
Genes (37): VAMP7, ELOC, CLIC4, ARF4, HOMEZ, HOXB3, SEC11C, AP1G2, SPOCD1, MKX, NRAS, LPL, HOXA1, ACSF3, ABCD4, MCUB, NADSYN1, CYP51A1, ANXA11, TPSB2, RIPK4, ARHGEF10L, HOXB4, HOXD3, CXCR4, HOXD4, BBS1, HS2ST1, SSH3, MOB3C, CNKSR1, UBE2V2, B3GNT2, BCAT1, ANP32E, LDB1, SF3B6

Column: 41598_2022_20927_MOESM10_ESM.xlsx-Table_S1-TF_regulons_including-Unnamed_41
Caption: GATA3, and PPARG19. TF regulons, including TFs and all targets, are shown in Table **S2**  Supplementary Table S2
Genes (33): GGH, BIRC5, IL17D, TPST1, NUDT1, FAM161B, SKAP1, RPN2, PLAC1, IFNE, SPATA7, RACGAP1, MAD2L1, HOXB3, ERN2, HOXB6, RHEX, HOXB8, SAMD12, OIP5, CSE1L, MTHFD2, FEN1, FAHD2B, HOXB5, CNDP2, CENPW, AMT, LYPD2, KDELR2, PGPEP1, HOXB9, PRKAR2A

Column: 41598_2022_20927_MOESM10_ESM.xlsx-Table_S1-TF_regulons_including-Unnamed_42
Caption: GATA3, and PPARG19. TF regulons, including TFs and all targets, are shown in Table **S2**  Supplementary Table S2
Genes (34): CENPP, ULBP3, CHRM3, CHMP3, CTPS1, FOXM1, SND1, HOXB7, HOXB8, DYNC1I1, HARBI1, ALKAL1, FSIP1, MTIF3, GFOD1, FANCB, ASAP1, TICRR, CIT, CHMP2A, TMEM98, DIAPH3, KIF18B, POLQ, ATP2A2, SERPINB1, PSCA, CORO1C, NGRN, TROAP, ZC2HC1C, RAD54L, HTATIP2, EMX2

Column: 41598_2022_20927_MOESM10_ESM.xlsx-Table_S1-TF_regulons_including-Unnamed_43
Caption: GATA3, and PPARG19. TF regulons, including TFs and all targets, are shown in Table **S2**  Supplementary Table S2
Genes (37): HOXB7, LRRC58, HOXB2, MAGEA9B, SOX2, LMNB1, HEPHL1, GPRC5C, HTR2C, HOXB8, TYRO3, EXO1, CENPA, TTK, NEUROD4, TRIM5, AKR1C1, PDE4C, AMMECR1, SACK1D, ANLN, CCNA2, SSX2, CDK1, HOXB6, DSG1, PTTG1, HOXB9, PEG10, ERN2, IGSF22, DEPDC1, HOXB1, C12orf56, PTH2R, AADAC, ERCC6L

Column: 41598_2022_20927_MOESM10_ESM.xlsx-Table_S1-TF_regulons_including-Unnamed_44
Caption: GATA3, and PPARG19. TF regulons, including TFs and all targets, are shown in Table **S2**  Supplementary Table S2
Genes (90): DLGAP5, SACK1D, HOXD4, HOXA1, INHBB, TOP2A, PTTG1, CDCA2, FSTL4, MAD2L1, AURKA, AQP3, SKA1, DSCC1, ESCO2, LRRC59, SPC24, GINS1, CLCA4, B3GALNT1, BUB1B, LMNB1, BLTP3B, RFC5, TSHZ2, TMPO, SYTL5, ACSL1, PDIA5, EFNB1, DHRS3, BIRC5, BRIP1, PCNA, UBE2T, MNS1, POLQ, CSTF2, ANLN, DEPDC1B, RFC4, NUSAP1, DDAH2, ASB13, KPNA2, KIF2C, RFC3, MTHFD2, RACGAP1, NCAPG, ZNF367, GDPD3, ZNF726, ABCA13, PSAPL1, NEK2, MELK, CAMK1D, NCEH1, PARPBP, CCNE2, INSIG1, NCAPH, TTK, CDC6, ALDH1L1, CCNA2, ACAP2, DDIAS, SHCBP1, CCNB2, BLM, EXO1, GCLM, CCNB1, SKA3, FEN1, LGR5, FREM2, CEP55, CDK1, KBTBD12, ANXA10, HOXD1, CDKN3, ZWINT, HMGB2, ABCA6, DEPDC1, RAD51AP1

Column: 41598_2022_20927_MOESM10_ESM.xlsx-Table_S1-TF_regulons_including-Unnamed_45
Caption: GATA3, and PPARG19. TF regulons, including TFs and all targets, are shown in Table **S2**  Supplementary Table S2
Genes (178): SLC46A1, BAALC, PJA2, HSD17B12, RHBG, LNPEP, FNDC11, VGLL1, SERPINB5, RPL34, CSRNP1, CGN, VPS37C, PAM, ARRB1, CRIP2, TMCO4, NYAP2, ULK3, FBXW10B, EEF1B2, PKD1L1, CLDN4, KIFC3, PALM3, ALDH3B2, TTC39A, GSDMA, G3BP1, GPR35, RPS11, RPL11, SLC35F2, OLA1, NPM1, PCSK6, LYZL4, CRYBG2, NPC1L1, NFATC4, YBX1, RPL23, HS3ST6, SNAPC1, CEBPA, EEIG2, PARD6A, TCAF2, EEF1A1, CAPS, SLC39A14, SMIM5, RPL24, NSG1, SPINT1, GNAI1, TJP3, ZNRF1, AP5M1, ATAD1, RPL6, RPL15, GDPD3, VWA1, NDRG2, MUC20, ADAP1, LRTOMT, ATAD3C, TNPO1, COPS2, OTOF, RBBP8NL, CAPN5, PRSS27, F2RL1, FRMPD2, SH3TC2, SLITRK6, AGFG2, CDR2L, ISOC1, CLN3, ERBB2, SLC16A5, RAP1GAP, ATP6AP1, SLC25A21, ANXA9, PLEKHF1, NAGK, NLRX1, ANKRD9, UFSP2, MYH14, ITGB7, RPS4X, EIF4B, ADGRV1, RPL7, GDF7, FGD3, CCDC188, DIMT1, RP1L1, PLEKHG6, CFAP68, MAGIX, CA4, LLGL2, ABCA13, BTBD10, RNF224, KCP, RPS24, NDUFAF2, SUN2, LRRC73, CARD9, PHLDB3, ACOX3, IRF5, CXXC5, NHERF4, RPL5, GRB7, PKN1, NCF4, ANXA10, CARD14, PPP3CA, RPS3A, ZNF710, SLC37A1, RPS23, EHD4, KTN1, TMEM184A, SLC7A11, HID1, PSMG3, TMC6, TLL2, RPS17, PRXL2A, RPL37A, RMP64, SMG5, CBLN3, ADCK2, RPL31, SMARCA1, ARHGAP5, UPK3B, ABRAXAS1, HDDC3, ADAM8, MVK, MCRIP1, RPL17, NMD3, SOCS4, ANKRD50, MRPL42, TMPRSS2, ZFYVE19, PRSS22, LPAR5, ENGASE, DSC3, MYO5B, EIF2S3, UNC13D, KCTD17, KCNG1, RPL22L1, EPS8L3, EIF3E

Column: 41598_2022_20927_MOESM10_ESM.xlsx-Table_S1-TF_regulons_including-Unnamed_46
Caption: GATA3, and PPARG19. TF regulons, including TFs and all targets, are shown in Table **S2**  Supplementary Table S2
Genes (122): RAD51, CEP55, RAI14, PRKCQ, ANGPTL4, NEK2, PDIA4, UBE2T, KDELR2, IL12A, HILPDA, TOP2A, NOCT, MAP2K1, DYRK4, MCM2, POC1A, TLE4, BIRC5, KIF4A, CCNE2, SPC24, CD24, GDF15, PRR11, NINL, PCLAF, CERS2, TPX2, EXO1, PKIA, ASF1B, GALE, TUBA1B, MAGEE1, RAI2, ATP2C2, DEPDC1B, NR3C2, CTNNBL1, TRIP13, AURKB, KIF23, HYAL2, RANBP1, AFG2B, DSCC1, TK1, FANCI, AUNIP, CDC25C, CDC20, FCRLB, SACK1D, ZWINT, RNASEH2A, SAPCD2, TAGLN2, CBX8, CCNA2, JPT1, SGSM1, CASP14, TPPP, DDIAS, CCNE1, KRT14, CEBPA, CDK1, PDE6B, SKA3, PRC1, CCDC180, SKA1, OIP5, AMIGO2, DNAH5, UHRF1, KRT18, KIF2C, CDCA8, ZNF510, MAGED4, PRDM5, CDK2, NDRG1, TUFT1, RNF180, UBE2C, AURKA, KCTD5, SAE1, MAGED4B, WSB2, CLYBL, PSMD3, CA2, FEN1, CPZ, RRM2, SLC1A6, NCAPH, CDC45, BRI3BP, LRRC59, PFKFB4, CDC6, MYBL2, RPN2, L3MBTL4, CDCA5, MALRD1, CCNB2, DTL, BUB1, PRSS8, ZIC2, UBE2S, PAFAH1B3, TIMM17B, KIF20A, EIF4EBP1

Column: 41598_2022_20927_MOESM10_ESM.xlsx-Table_S1-TF_regulons_including-Unnamed_47
Caption: GATA3, and PPARG19. TF regulons, including TFs and all targets, are shown in Table **S2**  Supplementary Table S2
Genes (42): CCNE2, HTR7, SLC6A3, LHX2, ZNF367, TMEM74, CRTAC1, MCUB, NSG1, PAX6, SPOCD1, GPR15LG, MCC, AIG1, FABP5, RAET1L, ABCC4, SLC38A3, NETO1, NSUN6, NT5M, GRIN3A, C9orf40, SPANXN4, ARHGEF38, TMEM169, DONSON, FABP6, CSAG2, DSC1, AIF1L, ELAVL2, RPL10A, RPL13A, CYB5R1, RNASET2, TPBGL, PCSK9, C7orf57, CTSV, HSD17B2, RPL4

Column: 41598_2022_20927_MOESM10_ESM.xlsx-Table_S1-TF_regulons_including-Unnamed_48
Caption: GATA3, and PPARG19. TF regulons, including TFs and all targets, are shown in Table **S2**  Supplementary Table S2
Genes (288): USP12, MEGF6, ETNK2, VMA22, RPL13A, RPL10, DEGS2, CCNA2, PHF23, BLM, TOPBP1, KCNF1, SLC60A1, JMJD7, CDC6, USP1, ECT2, XRCC2, IL9R, DMRTC1B, NUF2, DEPDC1B, RXRA, TIFA, RUMY1, TTK, SUV39H2, FAU, KIF15, VWA5B2, PIK3CA, SRSF10, UBR7, NCAPG2, RPS2, SMC6, CLSPN, MCM8, NUP107, TMEM221, BRCA1, CIP2A, CDCA2, BRINP2, DBF4, ESCO2, CENPE, CCSAP, ATAD5, SKA3, MOGAT2, LRRC58, CDKN3, SMC4, RPL3, KIF11, CCNE2, CENPK, BMP2K, MCUR1, ELMO3, MKI67, PRC1, RAD21, RANBP9, RPL27A, ASPM, LCORL, KIF14, MGAT4A, TRIP6, CDK1, HACD2, TRIM37, CPD, RACK1, CENPF, PCLAF, SHCBP1, MTBP, MFSD11, TMEM219, FAM111B, STK3, FIGNL1, SELENOW, HMMR, FIS1, BLTP3B, RPL15, NUP58, MND1, PARPBP, KIF4A, SUZ12, ATAD2, RFC3, AP1S1, RPL7A, CCDC77, ADIPOR2, NEMP1, ESPNL, SPATA20, SENP1, CLMB, NCAPH, RPL12, POLQ, SVBP, RPS7, CUL2, CNPPD1, C4orf46, MCM4, ITM2C, RPL37A, RPS14, ORC1, PLK4, RPS18, GJB4, ZGRF1, FBLIM1, ZNF367, DLGAP5, HELLS, ZNF281, NSG1, MASTL, WDR76, PEX16, CHEK1, BUB1B, ERCC6L, DMRTC1, PRIM1, NSD2, MPG, PRR11, RPL18, ALDH4A1, LRRFIP2, DALRD3, GPC1, EFNB1, DNA2, KIF23, CDCA7, LNPK, KIF18A, THAP4, NADSYN1, DOK7, RFC1, FBXO5, RRAGC, PEX6, MCM10, CEP135, MCM6, CKAP2L, SGO2, BUB1, RTKN2, GAN, PRDX5, POLD3, TMPO, RPS3, RAD18, KIF20A, SGO1, RPL11, VAMP7, KNL1, DUSP4, SPINK4, WDHD1, CIT, RPL35A, RPS10, GPR180, UBXN1, CDC27, ANKRD40, FANCD2, NUDT18, C1GALT1, HSD17B8, NCAPG, TOP2A, HES5, RAD51AP1, RPS8, CYBA, EEF1G, FANCB, DEPDC1, MELK, KIF2C, RAB5A, DENND6A, DONSON, BRCA2, RPL13, FIRRM, C18orf54, GAMT, GINS1, ITGA1, NUSAP1, FANCI, MAD2L1, C5orf34, SLF1, DTL, COX4I1, TXNDC16, AQP3, SCML1, ZYG11B, TRAFD1, TPX2, EXOSC9, CDC7, RRM2, BRIP1, RPL41, SKA2, KNTC1, ACAP2, RPS13, STIL, NDC80, MSH2, NCEH1, EML2, ASB12, AFG2A, STK16, CENPI, POLE2, EEF2, RPL10A, FRS2, NUDT22, NUP155, ATL2, CENPU, DACT2, DIAPH3, HMGB2, DSCC1, ANLN, C5orf22, RBL1, RPL23, PHTF2, CDIP1, C21orf91, CPAP, SRGAP2C, GHDC, SRP72, RPS29, RPS12, TYSND1, CEP152, SUMF2, STAG2, SASS6, LMNB1, CCNB1, OSBPL11, EZH2, RPS17, MBD4, RPS23, AAMP, MPHOSPH9, SPAG5, CEP55, PTPN11, KIF20B, CCNB2, LIN54, EXO1

Column: 41598_2022_20927_MOESM10_ESM.xlsx-Table_S1-TF_regulons_including-Unnamed_49
Caption: GATA3, and PPARG19. TF regulons, including TFs and all targets, are shown in Table **S2**  Supplementary Table S2
Genes (110): RPL10, TOPBP1, LIN54, ZNF101, TESC, CD274, ATP5MC3, SOWAHC, RPL18, SAT1, SSX2IP, TRIM37, EXOSC9, RPS14, LRRFIP2, CEP128, INPP5B, COX5A, SETD3, TSPO, SPOP, POLD3, UBA52, ZNF829, GOLT1A, CCZ1B, SMC6, RPS18, RPL8, RPS2, ANKRD13A, EEF1A2, RPL36, RSBN1L, EEF2, RPS3, DNAJB11, RPL27A, CYLD, PPIF, THEM6, MIF, MORN3, CEP19, RIMKLB, RSRC1, CMSS1, RPL18A, DRC9, CLCC1, EIF3I, ERCC4, RPL3, PARP14, SAXO6, ARL13B, TLK2, CWF19L2, OVOL1, ANKRD36B, NASP, WDR5B, RNF34, CCDC66, LSG1, COPB2, SLC25A6, RPS28, HPS3, GAPDH, RPS21, WDR53, ZBTB35, ACY1, PRPF18, BTF3, WIPI1, OSBPL9, ALDH3A2, FBXW7, RPL39, EIF2B1, ZFAND2A, HTATSF1, PSIP1, BCAP29, SLC4A1AP, JDP2, IMPDH2, PARP9, ISY1, RPL10A, THUMPD3, STK4, PCBD1, ADIRF, MBD4, RFC1, AKAP5, PET117, RPL29, OSBPL11, CCDC50, SIRAL1, ATP6V0A2, DDX23, DYNC1LI1, FXYD3, NUB1, HACL1

Column: 41598_2022_20927_MOESM10_ESM.xlsx-Table_S1-TF_regulons_including-Unnamed_50
Caption: GATA3, and PPARG19. TF regulons, including TFs and all targets, are shown in Table **S2**  Supplementary Table S2
Genes (82): HIRIP3, IL20, HIPK4, RHCE, DHDH, PRKCG, C19orf67, CIROZ, HAPLN4, TMPRSS15, BTBD10, KLHL35, AMBP, APELA, E2F1, ITGA6, TSPAN10, WDR38, CDH15, PLIN1, RLN2, KCNH3, DNAI1, EIF4B, PSMD1, NANOS1, TAS1R1, KLHL10, MESP1, SPEF1, KLHL38, MAPT, PSG8, RADIL, ANXA10, ART5, PGLYRP2, MUC21, IGBP1, KCNK15, PIRT, CHAF1B, SNAPC1, PAX6, IL17RB, POU2F3, NT5M, CFAP99, TPBGL, CSNK1A1, VTN, ZAR1, GC, NACA, TNFRSF18, BNIP2, KCNK7, EPHA10, TEKT3, FGF22, CYP1A2, NPM1, FABP5, GPR88, MESP2, MAPK8IP2, DUSP15, NSG1, GSTA2, CCDC177, MPIG6B, OLA1, RPL6, CTH, CRABP1, GPR62, PRXL2A, GCKR, ITGA2B, HEATR9, TP53TG5, NLRP10

Column: 41598_2022_20927_MOESM10_ESM.xlsx-Table_S1-TF_regulons_including-Unnamed_51
Caption: GATA3, and PPARG19. TF regulons, including TFs and all targets, are shown in Table **S2**  Supplementary Table S2
Genes (54): TMEM132B, CCNA1, TNFRSF10C, FIGN, GLRX, KIZ, TPPP2, LAMA3, TTC7B, CD40, KIF18B, POGK, SAPCD2, SLC1A6, TMPRSS4, UBE2C, GJB7, PACSIN2, FASN, NT5C2, CFI, ALDH7A1, DLX6, CYP2J2, SLFN5, SEMA3E, RFC5, NOC2L, TRIT1, MITF, C8orf34, GRIN2A, DUS2, MYCN, ATP8A1, CERS3, ERN2, FOXM1, SPECC1, CEBPA, SNAP91, ESPL1, AURKB, KRT20, TRIM22, TRIM24, ZNF395, NLGN4X, TNFRSF10D, BUB1B, ASPHD2, STOX1, RAI14, SDK1

Column: 41598_2022_20927_MOESM10_ESM.xlsx-Table_S1-TF_regulons_including-Unnamed_52
Caption: GATA3, and PPARG19. TF regulons, including TFs and all targets, are shown in Table **S2**  Supplementary Table S2
Genes (75): AURKB, TMEM54, PUS3, TAGLN2, PANX1, SIRAL1, ECI1, ASF1B, CENPX, PKD2, MAP9, CCND2, METTL14, ASL, DVL1, YPEL3, LARP7, MANEAL, CUL5, CEP57, POC1A, SEC62, DDX10, NDUFB4, SRFBP1, ALKBH8, SOCS4, HACL2, AKR7A2, GPAA1, GNG5, SMARCA5, ALDOA, RETREG1, P4HB, IQGAP3, CDT1, PKMYT1, UBE2C, METTL26, WFDC10A, MAFF, THAP12, ANKRD49, CBLC, MSANTD4, IFT57, BCL7C, VRK2, SPAG4, DEMA1, TMX3, SPINT1, TRIM28, MIER1, CWF19L2, TIMM17B, FCRLB, NKAPD1, ZNF302, IFT46, GRB7, KBTBD3, CEBPA, ZNF502, APOC4, SAPCD2, CDC20, SRBD1, FOXM1, CLDN4, MRPL37, ZNF699, AASDHPPT, SLFN12

Column: 41598_2022_20927_MOESM10_ESM.xlsx-Table_S1-TF_regulons_including-Unnamed_53
Caption: GATA3, and PPARG19. TF regulons, including TFs and all targets, are shown in Table **S2**  Supplementary Table S2
Genes (59): MTERF4, DBI, CHMP4A, AZIN2, CIRBP, CTC1, PCNA, NDUFA10, VCF2, ANKZF1, LRRC59, STK25, SPCS1, UBE2T, PNISR, GIGYF2, MAD2L1, VDAC1, GGCT, AMT, PCNX2, CCNB1, DDX17, SQLE, ASB1, ING5, SLBP, SEC31B, GGH, CKS2, USP40, BCS1L, KPNA2, STAT6, TUBA1B, RPN2, PRDX4, CDKN3, PRDX1, HNRNPA1L2, IFT54, TRIM41, GABPB2, TMEM254, ABCD4, ZNF18, PHYKPL, KRT20, YWHAZ, BIRC5, POLR2K, ZNF516, CD24, CLK4, DELE1, GTF2IRD2, DIS3L2, MYDGF, TEP1

Column: 41598_2022_20927_MOESM10_ESM.xlsx-Table_S1-TF_regulons_including-Unnamed_54
Caption: GATA3, and PPARG19. TF regulons, including TFs and all targets, are shown in Table **S2**  Supplementary Table S2
Genes (121): NDRG4, PRIM1, GSTO1, RTKN2, HMMR, CEP55, MTCL1, SHISA2, CDC7, NSD2, DEPDC1B, KIF4A, NUF2, NDC80, PHACTR3, CDCA3, HTR7, CYP4F2, EZH2, CBR3, PAX8, RAD51AP1, PDE3B, TCEA3, DLGAP5, AURKB, FOXM1, ANLN, PRDX5, EXO1, TTK, SEMA3A, ELL3, KIF18A, BRIP1, EOGT, PRC1, SHISA4, CA8, CCND1, CCDC150, CALB2, HMGB2, TP53I3, MDFI, NCAPG, PDE7A, TPX2, CTSE, CDCA8, SGO1, DEPDC1, S100A3, RUMY1, CCDC187, TMC5, DIAPH3, TMPO, TMBIM1, INPP4B, SLC7A4, ATAD5, C12orf42, TRNP1, RBL1, ORC1, RPS6KA5, ASPM, KIF14, ERLN, AJUBA, ALDH3B1, IL1A, PTGES, STIL, SKA3, CENPE, CENPF, AIG1, ICAM2, TIPE1, SPAG5, TOP2A, CHEK1, KNTC1, NUDT14, ITPR1, CCNA2, SLC16A6, ARHGEF38, OPN3, MCM6, XRCC2, ADGRF4, ABCC4, DEPTOR, PORCN, MCM10, GALNT2, PTPRU, KIF15, KIF20A, TNFRSF11A, PROK1, CRISPLD1, IGFBP6, CTSH, KNL1, BATF, CDCA2, ARPC2, KIF11, NCAPG2, PSEN2, KIF2C, LMNB1, MYB, PROC, COL17A1, MPG, B3GNT9

Column: 41598_2022_20927_MOESM10_ESM.xlsx-Table_S1-TF_regulons_including-Unnamed_55
Caption: GATA3, and PPARG19. TF regulons, including TFs and all targets, are shown in Table **S2**  Supplementary Table S2
Genes (180): NT5DC3, NCAPG2, PTN, LPIN1, NEMP1, MTRFR, TOPBP1, CA4, PCBD1, NSG1, COCH, LCP2, ELOVL5, IMPDH2, RFC4, RPS3, RPS2, HMGB2, ARHGAP29, PHEX, GTSF1, STARD9, RAB23, BRCA1, CTH, NUCB2, DSN1, SLC16A10, SRGAP2B, DNM1, TXNDC17, NEURL1B, RPS12, RPS23, STEAP4, RPS18, TCEAL1, PLCD3, EIF3D, LAMB3, NRCAM, RPS13, TDRKH, CHP1, BRCA2, WDR76, CDKN1A, SLC25A6, KNTC1, ZYG11A, GPR15LG, TESC, SEC22C, CCDC117, RAD51C, MYBL1, SPAG7, RNF157, TOLLIP, SLC8A1, DBF4, AQP9, FYN, IGBP1, RPL11, HEATR5A, RASSF2, SYNE3, RPL37A, PHF19, CDC25B, BARD1, ATAD5, RPGRIP1, COX4I1, SRGAP2C, ENOX2, RBL1, NRP2, ANK2, IVL, RPL29, DOCK11, RPL26, ASRGL1, RPL27A, TXNDC16, RASGEF1B, IQGAP2, TXNRD1, RUNX2, SLC30A4, CLSPN, VSIG2, SNX16, CFAP221, STK3, AKAP5, STX2, TEX15, BTF3, ENTPD3, MCM8, STRIP2, ALDH1L2, SLF1, CIP2A, TNFSF18, E2F2, RPS14, CMSS1, EIF3L, SLC16A6, RPL3, RACK1, C5orf34, LNP1, SMC6, RPL13A, MPHOSPH9, GJB5, TEX30, CRTAC1, PRXL2A, HDAC9, RPL10A, FAM184A, CD38, EID2B, DYNC1LI1, TMEM102, ATP5MC2, TBC1D31, SLFN11, PLEKHO1, EIF4A1, CPAP, LRRFIP2, PLA2G4C, CCDC121, MAP2K6, KCNAB2, ARHGAP30, HTR7, RPL36, FABP5, RAD18, TRNP1, STN1, CEP128, RTN3, CNPY4, EEF2, NOA1, FNBP1, RPL13, GKN1, ZEB2, MCM6, HPS6, RAD9B, MICB, SLC25A40, NSD2, ANKRD13A, RASSF1, SAMHD1, ARHGAP15, HK1, FSD1L, MPP1, MMD, MCUB, ITGA4, EEF1G, OSR2, STIL, RTKN2, WFDC5, RLN1

Column: 41598_2022_20927_MOESM10_ESM.xlsx-Table_S1-TF_regulons_including-Unnamed_56
Caption: GATA3, and PPARG19. TF regulons, including TFs and all targets, are shown in Table **S2**  Supplementary Table S2
Genes (192): FDXACB1, CDC6, EXO1, CFAP300, MCM10, KBTBD3, GPR27, TNNI2, MELK, PAGE2B, THG1L, PGD, RACK1, FOXM1, CLSPN, HARS2, PRC1, MCM7, FAM171A2, SNX14, IFT38, RTN4R, AURKA, AIG1, RBL1, TMEM181, GPRIN1, RPS25, TPX2, AP5M1, ASF1B, CLN5, TRMT5, ZNF396, UBE2C, BORCS7, PDIA5, GPR143, BTBD10, NDUFB8, PYGL, CCNB2, CHAF1B, RFESD, ALKBH8, RACGAP1, MORC1, GINS1, BBS2, SDR42E1, DEPDC1B, MFAP3L, FADS2, EOGT, E2F2, TXNIP, APOBEC3B, HPDL, FBXO3, DAPL1, SEC24D, E2F1, MCM6, FAIM, NDP, CFAP68, COX15, DLGAP5, C4orf33, FAM110C, C11orf52, CRIM1, L3MBTL4, GMPR2, TRIM34, DTYMK, TIGD6, RNASEH2A, AQP3, SRSF8, MAGEA12, MOGAT2, GINS4, BDH2, SPAG7, BRINP1, EEF1A1, BLM, PHF19, SLC18B1, CENPU, RCBTB2, THYN1, DDIAS, FBXO36, ZNF540, UBE2D3, BBS12, RCAN3, FBXW11, ACTRT3, POTEE, PCLAF, NSG1, DHRS7B, FASTKD2, RNF152, RPS4X, PLPPR4, MR1, RPS13, NUSAP1, ZNF816, ATL1, STN1, RAD51AP1, UHRF1, ENTPD4, KIF2C, PLXDC2, MCM5, LAMA3, HMGN2, BTBD16, MAP3K5, PYCR1, STMN1, CENPM, PLA2G4A, RNF180, MTREX, EIF3L, CDCA7, MAGEA3, ELP2, DCTD, HDGFL3, CDCA5, EIF2A, PPIL3, WIF1, PLEK2, NDUFA10, ITGA2, SARAF, NCAPH, ABCG1, ABCC4, NEDD9, CDC20, PRKG2, SYCP2, EIF4B, EIF4A2, RRM2, F2RL1, DERL2, LMNB1, SYNJ2BP, MYBL2, CADM1, ANO4, FAM169A, ARMCX5, PGGT1B, TK1, EIF3F, CEP55, KPNA2, CDC45, SPAG16, SPATA18, NDC80, CENPA, SYCE2, CLCN3, ANXA10, SPC24, DUSP19, NEIL3, BIRC5, NCAPG, BAG1, PHGDH, TPT1, TRIM2, TK2, PRXL2A, ZNF502, TTC19, TNFRSF10A, GNPDA2

Column: 41598_2022_20927_MOESM10_ESM.xlsx-Table_S1-TF_regulons_including-Unnamed_57
Caption: GATA3, and PPARG19. TF regulons, including TFs and all targets, are shown in Table **S2**  Supplementary Table S2
Genes (43): INO80D, NME1, SNRPD1, NFAT5, NFE2L2, SNRPB2, ACVR1, TUBA1B, MTHFD2, PPM1G, LRRFIP1, RPA3, BAZ2B, POP4, CLASP1, DAD1, VWA8, CHD9, PCNA, MCC, PSMB3, SNRPB, PRDX1, MRPS17, RRP9, MFSD6, ARPC2, GORASP2, TP63, IL36RN, NUDT1, MBD5, BMPR2, GLRX5, YIPF2, PRDX4, ZNF516, PKP4, ATP5MF, JPT1, TBL2, FAM209B, UBE2E3

Column: 41598_2022_20927_MOESM10_ESM.xlsx-Table_S1-TF_regulons_including-Unnamed_58
Caption: GATA3, and PPARG19. TF regulons, including TFs and all targets, are shown in Table **S2**  Supplementary Table S2
Genes (136): EPGN, EIF3L, ZNF331, BTF3, LDHB, ANXA1, IMPDH2, VSIG2, NRIP1, ZMYND12, FOXO3, DIAPH3, CMC2, MOGAT2, ATAD5, DENND1A, BTBD16, THYN1, SMIM22, FANCC, GDPD2, OSBPL11, RAD21, NPC1, PDCD2, CYB5R1, RPS3, RPS2, MAP3K8, ARID5B, FNBP1, MPHOSPH9, EEF1A1, NACA, RPL13A, ARHGAP29, NDE1, SPIN4, LYN, CRTAC1, GAPVD1, NKIRAS1, HDAC3, RANBP9, ALKBH2, RPL17, RASGEF1B, MRPS27, CEP78, PRXL2A, CPAP, FABP6, RBM3, NEFM, TRAPPC2, SERPINB9, PLCD3, FNIP2, DSC2, AADAC, RPL7, NRBP1, C18orf54, NSG1, PTP4A1, GMPR2, RPL22, RPL36, RPLP0, STIL, SMC2, SALL4, SPECC1, EIF3D, RPS24, RPS12, BRCA1, RPS10, FCGR3A, NOTCH2, RACK1, RPL23, MGST2, RPL37A, RPS23, NEMP1, RAD18, PSTPIP2, RPL6, STK3, RPS14, RPS27A, DONSON, RPL27A, MXD1, RNF24, COX4I1, RTKN2, SYNE2, EEF2, RPL11, EIF3G, TPT1, RPL3, PJA1, CIP2A, FAM219B, SPATS2, RTN3, TESC, BRCA2, FAM3D, FGD6, RPL10A, MTRFR, RPL34, RMI1, NDUFB8, RPS4X, RPS17, EEF1G, RPS18, SLC51A, ABCC4, RPS25, THG1L, RPL4, NFIL3, VMA22, PCBD1, RPL13, STN1, ABHD3, EIF4A1, CORO1C, EIF4B

Column: 41598_2022_20927_MOESM10_ESM.xlsx-Table_S1-TF_regulons_including-Unnamed_59
Caption: GATA3, and PPARG19. TF regulons, including TFs and all targets, are shown in Table **S2**  Supplementary Table S2
Genes (64): BTBD1, YIPF5, IKBKE, MAP3K11, RPS17, RSL24D1, MYO9B, SYMPK, COX7C, RPL11, PAFAH1B2, RTRAF, TMX1, SYVN1, ATP5PB, RAB11A, COX7A2L, RPL7, DNAJA2, ZSWIM8, RPL34, RELB, SLIRP, MAP3K8, BCL3, CNBP, HSPE1, LSM3, RAB26, ZC3H12A, NACA, ST13, PFDN5, RNF19B, FBRS, TNIP1, ARID5A, UQCRB, CSDE1, RPL41, RPS15A, SYF2, ATXN2L, RPL35A, COPS4, TYK2, RPL22, NDUFA12, COMMD6, SEC11A, RHBDF2, VPS35, MRPL30, RUBCN, IRF1, CIMAP1B, CAPZA2, EIF3E, NFKB2, SRP9, RPL23, LDHB, ITPRIP, DOT1L

Column: 41598_2022_20927_MOESM10_ESM.xlsx-Table_S1-TF_regulons_including-Unnamed_60
Caption: GATA3, and PPARG19. TF regulons, including TFs and all targets, are shown in Table **S2**  Supplementary Table S2
Genes (91): LHFPL4, TPT1, MOAP1, EEF1A1, AGXT2, NEK5, PDX1, CASR, MORC4, KIAA1328, RNF11, ZC3H11D, SH2D4B, MUC19, KIF18B, ABCC9, BLOC1S6, RPL37A, RPL7, SLC9A5, LMBRD1, DNMT1, DCAF4L2, KCND1, RPL10A, TBC1D8B, LINGO1, RPL41, PIGN, MYO7B, MAT2B, SPZ1, CYP46A1, TMEM212, NEDD4, TSPYL1, UCP3, CCNG1, TMEM35B, KGD4, RPL11, FBXO24, RPL23, CFAP54, CYSLTR1, ATP9B, PCK1, WDPCP, SLC10A2, SPATA46, CDC25B, GABRG2, CCDC150, TAC4, TMEM59, RP1, RPL5, KCNJ6, RPS4X, RPL34, DNAAF1, TMEM9B, RPS23, FTO, GRK7, CAMLG, BTBD1, SPINK9, RPL22, SCAMP1, RPS12, BORCS7, NHLH1, NCOA4, SYCP3, REELD1, ABCG4, STARD8, SHISA9, GRM2, SARAF, FANCA, PNRC2, NACA, KPNA5, LRTM3, RPS25, DNHD1, NANOG, IMPDH2, OAZ3
